Gene lists read by software from the paper's tables and supplementary files (Rummagene). Names were converted to human gene symbols, whatever the organism studied; row order is not kept.

Genes (477): ABCA13 ABCA4 ABCB11 ABCC2 ABCC8 ABCC9 ABCD1 ACADM ACADS ACADVL ACAT1 ACTN2 ADA ADAM9 ADGRV1 AGA AGL AGPAT2 AGXT AHI1 AIMP2 AIP AIPL1 AIRE ALB ALDH3A2 ALDOB ALG1 ALPL ALS2 AMN AMT ANKRD11 APC APOE APTX ARID1B ARSA ART4 ASPA ASPM ASS1 ATM ATP6V0A2 ATP7A ATP7B ATP8B1 ATRX AUH AURKC B9D1 BBS2 BBS4 BCAP31 BCHE BCKDHB BCS1L BLM BMPR1A BMPR2 BPTF BRAF BRCA1 BRCA2 BRIP1 BSCL2 BTK C12orf57 C1orf167 CACNA1F CACNA1S CAPN3 CASK CAV3 CBL CC2D2A CCDC40 CD3E CDH1 CDH23 CDKL5 CDKN1C CEP104 CEP290 CEP78 CFTR CHD2 CHEK2 CHRDL1 CLMP CLN6 CNGB3 COL18A1 COL1A1 COL1A2 COL3A1 COL4A3 COL4A5 COL5A1 COL6A1 COL6A2 COL7A1 COL9A3 COLQ COQ8A COX7B CP CPLANE1 CPT1A CREBBP CRX CRYAB CSF1R CSNK2A1 CSTB CTNS CTSF CTSK CUL4B CYB5A CYLD CYP11B1 CYP4V2 D2HGDH DARS2 DBH DBT DCDC2 DCX DDX11 DEPDC5 DES DGAT1 DGKE DMD DNAH11 DNAJB2 DNAJC6 DNAL4 DOCK6 DPYD DSC2 DSG2 DSP DUOX2 DUOXA2 DVL3 DYM DYNC2H1 DYRK1A DYSF EFHC1 EGFR EHMT1 ELAC2 ELN ELP1 EMD ENG EPCAM ERCC6 ERF ESCO2 ETHE1 EVC2 F11 F9 FAM20A FAM20C FANCA FANCC FANCG FAS FAT4 FBN1 FBN2 FERMT1 FGD1 FGD4 FHL2 FLCN FLNA FLNB FMR1 FOLR1 FOXP1 FUS FXN GAA GALNT3 GALT GAN GARS1 GATAD1 GATAD2B GBE1 GCDH GH1 GLA GLB1 GLDC GNAS GNPTAB GNPTG GRHPR GRIN2A GRIN2B GRN GUCY2D HADHA HAL HBA2 HBB HDAC8 HESX1 HEXB HGD HGSNAT HLA-DRB5 HPS3 IDUA IFT122 IGF2R IGHMBP2 INSR ITGA8 ITGB2 ITGB4 IVD JAG1 KCNH2 KCNQ1 KCNQ2 KDM1A KDM5C KDM6A KIF11 KMT2D KRT5 KRT6A L1CAM LAMA1 LAMA2 LAMA3 LAMA4 LAMB3 LAMC2 LAMP2 LBR LDLR LMAN1 LMNA LOXHD1 LPIN1 LRP2 LRP6 LRPPRC MAGED2 MALT1 MAN2B1 MAP2K1 MCCC1 MCM9 MCOLN1 MECP2 MERTK MET MFSD8 MGP MKS1 MLH1 MME MMUT MPL MPV17 MRE11 MSH2 MSH6 MTHFR MTM1 MTOR MUTYH MVK MXI1 MYBPC3 MYH2 MYH6 MYH7 MYL2 MYL3 MYO15A MYO7A NAPB NBN NDUFA11 NEB NEK1 NEU1 NF1 NHS NIPBL NLRP7 NPC1 NPC2 NPHS1 NRXN1 NSD1 OAT OCRL ODAD1 OFD1 OPA1 OTC OTOF OXCT1 PAH PALB2 PARN PAX6 PCCB PCDH15 PCDH19 PCNT PDE6B PDE6C PDSS2 PEX1 PEX7 PGAP1 PHEX PHGDH PHKB PHYH PIGQ PIGT PKD1 PKHD1 PKP2 PLA2G6 PLOD1 PLP1 PMM2 PMS2 PNKP PNPLA2 POLD1 POLE POLG POLR3A POMGNT1 POMT2 PPT1 PRKAR1A PROP1 PRUNE1 PTCH1 PTEN PUF60 PYGM RAB3GAP2 RAD50 RAD51C RAD51D RB1 RDH12 REEP1 RET RETREG1 RFX6 RPGR RPGRIP1 RPL15 RRM2B RS1 RSPH3 SACS SAMHD1 SBDS SCLT1 SCN1A SCN2A SCN4B SCN5A SDCCAG8 SDHB SELENON SERPINA1 SERPINA7 SETD1A SGCA SGCB SGCG SGSH SH3TC2 SLC12A6 SLC22A5 SLC25A20 SLC26A2 SLC26A3 SLC26A4 SLC2A1 SLC52A3 SLC6A8 SLC7A7 SMARCD2 SMARCE1 SMC1A SPAST SPATA7 SPG11 SPINK1 SPINT2 SPR SPTA1 STK11 SUCLA2 SURF1 SYCE1 SYNE1 SYNGAP1 SZT2 TACR3 TAFAZZIN TBCK TBK1 TCF4 TCTN1 TCTN2 TERT TGFB2 TGFB3 TGFBR2 TGM1 TH TJP2 TMEM216 TMEM67 TMEM70 TMLHE TNK2 TP53 TPK1 TPM2 TREM2 TRIM37 TRIP11 TRPM6 TRPV4 TSC1 TSC2 TSEN54 TSPAN12 TTC21B TTC7A TTC8 TTN TUSC3 TYMP UBE3A UBE3B UCP2 UGT1A1 UPB1 USH2A USP9X VCAN VCL VHL VPS13B VWF WDR19 WDR35 WDR45 XYLT1 ZEB2 ZFYVE27 ZMPSTE24
Column: 13238_2018_566_MOESM14_ESM.xlsx-SNV_supply-Supplementary_Table_11_Human_splicing_sites_mutation_that_might_be_generated_by_xCas9_3_7_-ABE7_10
Caption: Supplementary Table 11 (XLSX 74 kb)

Genes (477): ABCA13 ABCA4 ABCB11 ABCC2 ABCC8 ABCC9 ABCD1 ACADM ACADS ACADVL ACAT1 ACTN2 ADA ADAM9 ADGRV1 AGA AGL AGPAT2 AGXT AHI1 AIMP2 AIP AIPL1 AIRE ALB ALDH3A2 ALDOB ALG1 ALPL ALS2 AMN AMT ANKRD11 APC APOE APTX ARID1B ARSA ART4 ASPA ASPM ASS1 ATM ATP6V0A2 ATP7A ATP7B ATP8B1 ATRX AUH AURKC B9D1 BBS2 BBS4 BCAP31 BCHE BCKDHB BCS1L BLM BMPR1A BMPR2 BPTF BRAF BRCA1 BRCA2 BRIP1 BSCL2 BTK C12orf57 C1orf167 CACNA1F CACNA1S CAPN3 CASK CAV3 CBL CC2D2A CCDC39 CCDC40 CD3E CDH1 CDH23 CDKL5 CDKN1C CEP104 CEP290 CEP78 CFTR CHD2 CHEK2 CHRDL1 CLMP CLN6 CNGB3 COL18A1 COL1A1 COL1A2 COL3A1 COL4A3 COL4A5 COL5A1 COL6A1 COL6A2 COL7A1 COL9A3 COLQ COQ8A COX7B CP CPLANE1 CPT1A CREBBP CRX CRYAB CSF1R CSNK2A1 CSTB CTNS CTSF CTSK CUL4B CYB5A CYLD CYP11B1 CYP4V2 D2HGDH DARS2 DBH DBT DCDC2 DCX DDX11 DEPDC5 DES DGAT1 DGKE DMD DNAH11 DNAJB2 DNAJC6 DNAL4 DOCK6 DPYD DSC2 DSG2 DSP DUOX2 DUOXA2 DVL3 DYM DYNC2H1 DYRK1A DYSF EFHC1 EGFR EHMT1 ELAC2 ELN ELP1 EMD ENG EPCAM ERCC6 ERF ESCO2 ETHE1 EVC2 F11 F9 FAM20A FAM20C FANCA FANCC FANCG FAS FAT4 FBN1 FBN2 FERMT1 FGD1 FGD4 FHL2 FLCN FLNA FLNB FMR1 FOLR1 FOXP1 FUS FXN GAA GALNT3 GALT GAN GATAD1 GATAD2B GBE1 GCDH GH1 GLA GLB1 GLDC GNAS GNPTAB GNPTG GRHPR GRIN2A GRIN2B GRN GUCY2D HADHA HAL HBA2 HBB HDAC8 HESX1 HEXB HGD HGSNAT HLA-DRB5 HPS3 IDUA IFT122 IGF2R IGHMBP2 IKBKG INSR ITGA8 ITGB2 ITGB4 IVD JAG1 KCNH2 KCNQ1 KCNQ2 KDM1A KDM5C KDM6A KIF11 KMT2D KRT5 KRT6A L1CAM LAMA1 LAMA2 LAMA3 LAMA4 LAMB3 LAMC2 LAMP2 LBR LDLR LMAN1 LMNA LOXHD1 LPIN1 LRP2 LRP6 LRPPRC MAGED2 MALT1 MAN2B1 MAP2K1 MCCC1 MCM9 MCOLN1 MECP2 MERTK MET MFSD8 MGP MKS1 MLH1 MME MMUT MPL MPV17 MRE11 MSH2 MSH6 MTHFR MTM1 MTOR MUTYH MVK MXI1 MYBPC3 MYH2 MYH6 MYH7 MYL2 MYL3 MYO15A MYO7A NAPB NBN NDUFA11 NEB NEK1 NEU1 NF1 NHS NIPBL NLRP7 NPC1 NPC2 NPHS1 NRXN1 NSD1 OAT OCRL ODAD1 OFD1 OPA1 OTC OTOF OXCT1 PAH PALB2 PARN PAX6 PCCB PCDH15 PCDH19 PCNT PDE6B PDE6C PDSS2 PEX1 PEX7 PGAP1 PHEX PHGDH PHKB PHYH PIGQ PIGT PKD1 PKHD1 PKP2 PLA2G6 PLOD1 PLP1 PMM2 PMS2 PNKP PNPLA2 POLD1 POLE POLG POLR3A POMGNT1 POMT2 PPT1 PRKAR1A PROP1 PRUNE1 PTCH1 PTEN PUF60 PYGM RAB3GAP2 RAD50 RAD51C RAD51D RB1 RDH12 REEP1 RET RETREG1 RFX6 RPGR RPGRIP1 RPL15 RRM2B RS1 RSPH3 SACS SAMHD1 SBDS SCLT1 SCN1A SCN2A SCN4B SCN5A SDCCAG8 SDHB SELENON SERPINA1 SERPINA7 SETD1A SGCA SGCB SGCG SGSH SH3TC2 SLC12A6 SLC22A5 SLC25A20 SLC26A2 SLC26A3 SLC26A4 SLC2A1 SLC52A3 SLC6A8 SLC7A7 SMARCD2 SMARCE1 SMC1A SPAST SPATA7 SPG11 SPINK1 SPINT2 SPR SPTA1 STK11 SUCLA2 SURF1 SYCE1 SYNE1 SYNGAP1 SZT2 TACR3 TBCK TBK1 TCF4 TCTN1 TCTN2 TERT TGFB2 TGFB3 TGFBR2 TGM1 TH TJP2 TMEM216 TMEM67 TMEM70 TMLHE TNK2 TP53 TPK1 TPM2 TREM2 TRIM37 TRIP11 TRPM6 TRPV4 TSC1 TSC2 TSEN54 TSPAN12 TTC21B TTC7A TTC8 TTN TUSC3 TYMP UBE3A UBE3B UCP2 UGT1A8 UPB1 USH2A USP9X VCAN VCL VHL VPS13B VWF WDR19 WDR35 WDR45 XYLT1 ZEB2 ZFYVE27 ZMPSTE24
Column: 13238_2018_566_MOESM14_ESM.xlsx-SNV_supply-Unnamed_1
Caption: Supplementary Table 11 (XLSX 74 kb)

Genes (285): ABCA4 ABCC2 ABCC8 ACADM ACADS ACADVL ACTN2 ADA ADAM9 ADGRV1 AGL AGPAT2 AHI1 AIP AIPL1 AIRE ALB ALDH3A2 ALG1 ALPL ALS2 AMN AMT APC APOE ARSA ART4 ASPA ASPM ASS1 ATM ATP6V0A2 ATP7A ATP7B ATRX AUH AURKC B9D1 BBS2 BCS1L BLM BPTF BRCA1 BRCA2 BRIP1 BSCL2 BTK C1orf167 CACNA1S CBL CDH1 CDKL5 CEP290 CFTR CHRDL1 CLMP CLN6 CNGB3 COL18A1 COL1A1 COL1A2 COL3A1 COL4A3 COL4A5 COL5A1 COL6A1 COL6A2 COL9A3 COLQ CP CPLANE1 CRX CRYAB CSF1R CSTB CTNS CTSF CTSK CUL4B CYB5A D2HGDH DBH DBT DDX11 DEPDC5 DGAT1 DMD DNAJB2 DNAJC6 DNAL4 DPYD DSP DVL3 DYSF EFHC1 ELAC2 ELN ELP1 EMD ENG EPCAM ERCC6 ERF ESCO2 EVC2 FAM20A FAM20C FANCA FAS FAT4 FBN1 FBN2 FGD1 FGD4 FLCN FLNA FOXP1 GAA GALT GBE1 GCDH GLA GLB1 GNAS GNPTAB GRHPR GRIN2A GRIN2B GUCY2D HADHA HBB HDAC8 HEXB HGD HGSNAT HLA-DRB5 IDUA IFT122 IGF2R IGHMBP2 ITGA8 ITGB2 ITGB4 IVD KCNH2 KCNQ1 KCNQ2 KDM1A KDM5C KDM6A KMT2D KRT6A L1CAM LAMA1 LAMA3 LAMA4 LAMB3 LAMC2 LAMP2 LBR LDLR LMAN1 LMNA LOXHD1 LPIN1 LRPPRC MAGED2 MALT1 MAN2B1 MCCC1 MECP2 MERTK MFSD8 MGP MKS1 MLH1 MPL MPV17 MRE11 MSH2 MTHFR MTM1 MUTYH MVK MXI1 MYBPC3 MYH6 MYL2 MYL3 MYO15A NDUFA11 NEB NEU1 NF1 NHS NIPBL NLRP7 NPHS1 OAT OFD1 OPA1 OTC OTOF PAH PCCB PCDH19 PCNT PDE6B PEX1 PHEX PHYH PIGQ PKD1 PKHD1 PKP2 PLA2G6 PLOD1 PMM2 PMS2 PNKP POLD1 POLE POMGNT1 POMT2 PPT1 PRUNE1 PTCH1 PUF60 RAB3GAP2 RAD50 RAD51C RAD51D RPGR RPL15 RRM2B RS1 RSPH3 SCN1A SERPINA7 SGCA SGCG SGSH SLC26A3 SLC26A4 SLC2A1 SLC52A3 SLC6A8 SMARCD2 SMC1A SPAST SPATA7 SPINT2 SPR STK11 SURF1 SZT2 TACR3 TAFAZZIN TBK1 TCF4 TERT TGFB2 TGM1 TH TJP2 TMEM67 TMLHE TRIP11 TRPM6 TSC1 TSC2 TSEN54 TTC21B TTN TUSC3 TYMP UPB1 VCL VHL VPS13B VWF XYLT1 ZEB2 ZFYVE27 ZMPSTE24
Column: 13238_2018_566_MOESM13_ESM.xlsx-Supplementary_Table_5_iMAST_ta-Supplementary_Table_10_Human_splicing_sites_mutation_that_might_be_generated_by_ABE7_10
Caption: Supplementary Table 10 (XLSX 46 kb)

Genes (286): ABCA4 ABCC2 ABCC8 ACADM ACADS ACADVL ACTN2 ADA ADAM9 ADGRV1 AGL AGPAT2 AHI1 AIP AIPL1 AIRE ALB ALDH3A2 ALG1 ALPL ALS2 AMN AMT APC APOE ARSA ART4 ASPA ASPM ASS1 ATM ATP6V0A2 ATP7A ATP7B ATRX AUH AURKC B9D1 BBS2 BCS1L BLM BPTF BRCA1 BRCA2 BRIP1 BSCL2 BTK C1orf167 CACNA1S CBL CCDC39 CDH1 CDKL5 CEP290 CFTR CHRDL1 CLMP CLN6 CNGB3 COL18A1 COL1A1 COL1A2 COL3A1 COL4A3 COL4A5 COL5A1 COL6A1 COL6A2 COL9A3 COLQ CP CPLANE1 CRX CRYAB CSF1R CSTB CTNS CTSF CTSK CUL4B CYB5A D2HGDH DBH DBT DDX11 DEPDC5 DGAT1 DMD DNAJB2 DNAJC6 DNAL4 DPYD DSP DVL3 DYSF EFHC1 ELAC2 ELN ELP1 EMD ENG EPCAM ERCC6 ERF ESCO2 EVC2 FAM20A FAM20C FANCA FAS FAT4 FBN1 FBN2 FGD1 FGD4 FLCN FLNA FOXP1 GAA GALT GBE1 GCDH GLA GLB1 GNAS GNPTAB GRHPR GRIN2A GRIN2B GUCY2D HADHA HBB HDAC8 HEXB HGD HGSNAT HLA-DRB5 IDUA IFT122 IGF2R IGHMBP2 IKBKG ITGA8 ITGB2 ITGB4 IVD KCNH2 KCNQ1 KCNQ2 KDM1A KDM5C KDM6A KMT2D KRT6A L1CAM LAMA1 LAMA3 LAMA4 LAMB3 LAMC2 LAMP2 LBR LDLR LMAN1 LMNA LOXHD1 LPIN1 LRPPRC MAGED2 MALT1 MAN2B1 MCCC1 MECP2 MERTK MFSD8 MGP MKS1 MLH1 MPL MPV17 MRE11 MSH2 MTHFR MTM1 MUTYH MVK MXI1 MYBPC3 MYH6 MYL2 MYL3 MYO15A NDUFA11 NEB NEU1 NF1 NHS NIPBL NLRP7 NPHS1 OAT OFD1 OPA1 OTC OTOF PAH PCCB PCDH19 PCNT PDE6B PEX1 PHEX PHYH PIGQ PKD1 PKHD1 PKP2 PLA2G6 PLOD1 PMM2 PMS2 PNKP POLD1 POLE POMGNT1 POMT2 PPT1 PRUNE1 PTCH1 PUF60 RAB3GAP2 RAD50 RAD51C RAD51D RPGR RPL15 RRM2B RS1 RSPH3 SCN1A SERPINA7 SGCA SGCG SGSH SLC26A3 SLC26A4 SLC2A1 SLC52A3 SLC6A8 SMARCD2 SMC1A SPAST SPATA7 SPINT2 SPR STK11 SURF1 SZT2 TACR3 TBK1 TCF4 TERT TGFB2 TGM1 TH TJP2 TMEM67 TMLHE TRIP11 TRPM6 TSC1 TSC2 TSEN54 TTC21B TTN TUSC3 TYMP UPB1 VCL VHL VPS13B VWF XYLT1 ZEB2 ZFYVE27 ZMPSTE24
Column: 13238_2018_566_MOESM13_ESM.xlsx-Supplementary_Table_5_iMAST_ta-Unnamed_1
Caption: Supplementary Table 10 (XLSX 46 kb)

Paper: PMC6107484
